Source: Rummagene, which extracts columns of genes from supplementary tables. Genes are given as human symbols even where the study used another organism, and not in the table's order.

Genes (10): GLYAT, TAT, MPG, GCG, CAT, GAA, GLS, GGT1, GCA, ATM
Column: v1.xml-Table_1-Mutation_Type_CodonChange

Paper: PMC5010237
